Gene lists read by software from the paper's tables and supplementary files (Rummagene). Names were converted to human gene symbols, whatever the organism studied; row order is not kept.

Genes (760): A1CF, ABAT, ABCA8, ABCB1, ABI3BP, ACE2, ACSL6, ACTG2, ADAM12, ADAMDEC1, ADAMTS1, ADAMTS2, ADGRG6, ADH1B, ADH1C, ADRB1, ADTRP, AEBP1, AGR2, AGR3, AHCYL2, AHNAK2, AIM2, AKAP12, AKR1B10, ALOX5, ALOX5AP, AMIGO2, ANK2, ANKRD10, ANKRD37, ANKRD40CL, ANO1, ANOS1, ANTXR1, ANXA1, ANXA10, ANXA13, AOC3, AP1S3, APCDD1, APOBEC1, APOBEC3G, APOC1, APOD, APOE, APOL6, APOLD1, AQP3, AQP8, AREG, ARL14, ARL4C, ARSL, ASB9, ASCL2, ASPN, ATP10B, ATP8A1, AXIN2, AZGP1, B3GNT7, BAG2, BASP1, BCAS1, BCAT1, BCL11A, BCL2A1, BCL2L15, BEX4, BGN, BHLHE41, BIRC3, BLNK, BST2, BTN3A3, C11orf96, C1QA, C1QB, C1QC, C1S, C2CD4A, C3, C5AR1, C9orf152, CA1, CA12, CA2, CA4, CA9, CAB39L, CACNA1D, CADPS, CALB1, CALD1, CALHM6, CARMIL1, CASP1, CAV2, CBFA2T2, CBX5, CCDC80, CCL18, CCL2, CCL24, CCL28, CCL4, CCL5, CCL8, CCN1, CCN2, CCN6, CD109, CD14, CD163, CD177, CD36, CD52, CD53, CD55, CD69, CD74, CDC6, CDCA7, CDH11, CDH17, CDHR1, CDHR5, CDK6, CDKN2B, CEACAM1, CEACAM5, CEACAM6, CEACAM7, CEL, CEMIP, CERS6, CES1, CFD, CFH, CFL2, CFTR, CHI3L1, CHN2, CHP2, CHRDL1, CIBAR1, CLCA1, CLCA4, CLDN1, CLDN18, CLDN23, CLDN3, CLDN8, CLEC2B, CLEC7A, CLIP4, CLRN3, CMBL, CMPK2, CNN1, CNTN3, COL10A1, COL11A1, COL12A1, COL14A1, COL15A1, COL1A1, COL1A2, COL3A1, COL5A1, COL5A2, COL6A2, COL6A3, COL9A3, COMP, COXFA4L3, CPA3, CPE, CPM, CPS1, CRACD, CRIP1, CSF2RB, CTHRC1, CTSE, CTSK, CTSV, CTTNBP2, CWH43, CXCL10, CXCL11, CXCL12, CXCL13, CXCL14, CXCL9, CXCR4, CYBB, CYBRD1, CYP1B1, CYP2B6, CYP39A1, CYP4F3, CYTIP, DACH1, DACT1, DAPK1, DCN, DDC, DDR2, DDX60, DEFA5, DEFA6, DES, DHRS11, DHRS9, DMBT1, DMD, DNAJC6, DOCK8, DPEP1, DPT, DPYD, DPYSL3, DSE, DUOX2, DUOXA2, DUSP4, E2F7, ECM2, EDN3, EDNRA, EDNRB, EFEMP1, EIF3B, EIF5A, ELAPOR1, ELAVL2, ELOVL7, ENPP2, ENPP3, ENPP5, EPB41L3, EPB41L4B, EPDR1, EPHA4, EPHB3, EPSTI1, EPYC, EREG, ERP27, ETV1, EVI2A, EVI2B, F3, FABP1, FABP4, FABP6, FAM110C, FAM169A, FAM3D, FAP, FARP1, FAS, FBLN1, FBN1, FCER1G, FCGBP, FCGR3B, FERMT2, FFAR4, FGFR2, FGFR3, FGGY, FGL2, FHL1, FIBIN, FLNA, FLRT2, FMO5, FN1, FNDC1, FOXA1, FOXA3, FOXQ1, FPR3, FREM2, FRMD3, FRMD5, FRMD6, FSCN1, FUT3, FYB1, GABRP, GALNT7, GAS1, GBP1, GBP4, GBP5, GCG, GCNT3, GDF15, GEM, GGH, GIMAP6, GIPC2, GLS, GLT8D2, GNB4, GNE, GNG4, GNLY, GPA33, GPALPP1, GPC6, GPNMB, GPR15LG, GPR160, GPX3, GREM1, GRM8, GSPT2, GUCY1A1, GUCY2C, GULP1, GXYLT2, GZMA, GZMB, HCLS1, HDGFL3, HENMT1, HEPACAM2, HGD, HHLA2, HIPK2, HLA-DMA, HLA-DMB, HLA-DPA1, HLA-DPB1, HLA-DRA, HMGA2, HMGCS2, HNRNPH1, HOPX, HOXA3, HOXC6, HPGD, HSD11B2, HSD17B2, HSPA2, HSPA4L, HSPA6, HTRA1, HUNK, HYCC1, ID1, ID4, IDO1, IFI16, IFI44, IFI44L, IFI6, IFIT1, IFIT2, IFIT3, IGF1, IGF2BP3, IGFBP5, IL17RD, IL1R2, IL1RN, INHBA, IQGAP2, ISG15, ISLR, ISX, ITGAM, ITGB2, ITGBL1, ITLN1, ITM2A, JCHAIN, KCNK1, KCNMA1, KCTD12, KICS2, KLF4, KLF9, KLHL5, KLK11, KRT20, KRT23, KRT80, KYNU, L1TD1, LAMA1, LAMP2, LAPTM5, LCK, LCN2, LCP2, LEFTY1, LGALS2, LHFPL6, LIMA1, LMOD1, LOX, LOXL1, LRATD1, LRIF1, LRRC19, LRRC2, LRRC31, LY6E, LY6G6D, LY75, LY96, LYZ, MAB21L2, MACC1, MAF, MAFB, MALL, MAOA, MAP1B, MAP3K20, MAP7D2, MATN2, MDFIC, MEIS2, MELTF, MEP1A, MFAP3L, MFAP5, MGP, MICB, MITF, MLPH, MMP11, MMP12, MMP2, MMP28, MNDA, MOCOS, MPEG1, MS4A12, MS4A4A, MS4A6A, MS4A7, MSRB3, MSX2, MT1E, MT1F, MT1G, MT1H, MT1M, MT1X, MT2A, MUC1, MUC12, MUC13, MUC2, MUC20, MUC4, MUC5AC, MUC5B, MXRA5, MYEF2, MYH11, MYL9, MYLK, MYRIP, NAT2, NCF2, NEBL, NEDD4L, NEXN, NFIB, NIBAN1, NNMT, NOX1, NOX4, NR1D2, NR1I2, NR3C1, NR3C2, NR5A2, NRP1, NRXN3, NTM, NXPE1, NXPE4, OAS2, OLFM4, OLFML2B, OTULINL, OXGR1, P2RY14, PAH, PAPPA, PAQR5, PARM1, PBK, PBLD, PCCA, PCDH7, PCK1, PCSK1, PDE9A, PDGFA, PDGFC, PDZK1IP1, PDZRN3, PFKFB2, PHACTR3, PHLDB2, PID1, PIGR, PITX2, PIWIL1, PKIB, PLA1A, PLA2G12B, PLA2G2A, PLA2G4A, PLA2G7, PLAAT4, PLAC8, PLAGL1, PLCB1, PLCB4, PLEKHB1, PLK2, PLN, PLPP4, PLXNC1, PM20D2, PMAIP1, PMEPA1, PMP22, PNMA2, POSTN, POU2AF1, POU2AF3, PPP1R14C, PPP1R14D, PPP2R2C, PRAP1, PRKACB, PRKAR2B, PRLR, PROX1, PRR15, PRRX1, PRSS23, PRUNE2, PSAT1, PSMB9, PTCH1, PTGER4, PTGIS, PTPRC, PTPRD, PTPRO, PYY, QKI, QPCT, QPRT, RAB27B, RAB31, RARRES1, RASEF, RASSF8, RBM6, RBMS1, RBP1, RDX, REEP1, REG1A, REG1B, REG3A, REG4, RETNLB, RETREG1, RGS1, RGS2, RHBDL2, RNF125, RNF186, RNF43, RORA, RPL22L1, RSAD2, RUBCNL, RUNX2, S100A8, SAMD12, SAMD9, SAMD9L, SAMSN1, SATB2, SBSPON, SCARA5, SCGB2A1, SCIN, SCRN1, SDC2, SDR16C5, SELENBP1, SELENOP, SEMA6A, SEMA6D, SEMG1, SERPINA1, SERPINB5, SERPINE1, SERPINE2, SERPINF1, SERPING1, SESN1, SFRP1, SFRP2, SFRP4, SGK2, SGPP2, SHISA2, SI, SLAIN1, SLAMF7, SLAMF8, SLC16A9, SLC19A3, SLC1A1, SLC22A3, SLC26A2, SLC26A3, SLC28A3, SLC2A3, SLC39A8, SLC3A1, SLC44A4, SLC4A4, SLC60A1, SLC7A11, SLITRK6, SMAD9, SMARCA1, SNAI2, SOCS3, SORBS1, SOWAHA, SPAG1, SPARC, SPARCL1, SPIN3, SPINK1, SPINK4, SPINK5, SPOCK1, SPON1, SPP1, SRGN, SRI, SRPX, SRPX2, SRSF6, SSPN, SSTR1, ST6GAL1, ST6GALNAC1, STAT1, STC1, STON1, STS, STX19, STYK1, SULF1, SYNM, SYNPO2, TAGAP, TAGLN, TBC1D9, TBX3, TC2N, TCEA3, TCFL5, TCN1, TENT5C, TFAP2A, TFF1, TFF2, TFF3, TGFB1I1, THBS1, THBS2, TIMP2, TIMP3, TLCD4, TLR8, TMEM144, TMEM150C, TMEM37, TMEM45A, TMEM47, TMPRSS2, TMPRSS3, TMT1A, TNC, TNFAIP6, TNFRSF11A, TNFRSF17, TNFSF13B, TNFSF9, TNMD, TNS1, TOB1, TOX, TOX3, TPM2, TPSAB1, TPSB2, TREM1, TRIM22, TRPA1, TRPM6, TSPAN1, TSPAN12, TSPAN2, TSPAN7, TWIST1, TYMS, TYROBP, UBE2E2, UGT2A3, UGT2B15, UGT2B17, VAV3, VCAM1, VCAN, VGLL3, VNN1, VSIG2, WASF3, WFDC2, WIF1, WWTR1, XAF1, XDH, ZBTB10, ZCCHC24, ZEB1, ZEB2, ZFP36L2, ZG16, ZG16B, ZIC2, ZNF165, ZNF518B, ZNF704, ZNRF3
Column: ncomms15657-s5.xlsx-Sadanandam_et_al-Sadanandam_et_al
Caption: Supplementary Data 4Sadanandam et al. signature

Genes (763): A1CF, ABAT, ABCA8, ABCB1, ABI3BP, ACE2, ACSL6, ACTG2, ADAM12, ADAMDEC1, ADAMTS1, ADAMTS2, ADGRG6, ADH1B, ADH1C, ADRB1, ADTRP, AEBP1, AGR2, AGR3, AHCYL2, AHNAK2, AIM2, AKAP12, AKR1B10, ALOX5, ALOX5AP, AMIGO2, ANK2, ANKRD10, ANKRD37, ANKRD40CL, ANO1, ANOS1, ANTXR1, ANXA1, ANXA10, ANXA13, AOC1, AOC3, AP1S3, APCDD1, APOBEC1, APOBEC3G, APOC1, APOD, APOE, APOL6, APOLD1, AQP3, AQP8, AREG, ARL14, ARL4C, ARSL, ASB9, ASCL2, ASPN, ATP10B, ATP8A1, AXIN2, AZGP1, B3GNT7, BAG2, BASP1, BCAS1, BCAT1, BCL11A, BCL2A1, BCL2L15, BEX4, BGN, BHLHE41, BIRC3, BLNK, BST2, BTN3A3, C11orf96, C1QA, C1QB, C1QC, C1S, C2CD4A, C3, C5AR1, C9orf152, CA1, CA12, CA2, CA4, CA9, CAB39L, CACNA1D, CADPS, CALB1, CALD1, CALHM6, CARMIL1, CASP1, CAV2, CBFA2T2, CBX5, CCDC80, CCL18, CCL2, CCL24, CCL28, CCL4, CCL5, CCL8, CCN1, CCN2, CCN6, CD109, CD14, CD163, CD177, CD36, CD52, CD53, CD55, CD69, CD74, CDC6, CDCA7, CDH11, CDH17, CDHR1, CDHR5, CDK6, CDKN2B, CEACAM1, CEACAM5, CEACAM6, CEACAM7, CEL, CEMIP, CERS6, CES1, CFD, CFH, CFL2, CFTR, CHI3L1, CHN2, CHP2, CHRDL1, CIBAR1, CLCA1, CLCA4, CLDN1, CLDN18, CLDN23, CLDN3, CLDN8, CLEC2B, CLEC7A, CLIP4, CLRN3, CMBL, CMPK2, CNN1, CNTN3, COL10A1, COL11A1, COL12A1, COL14A1, COL15A1, COL1A1, COL1A2, COL3A1, COL5A1, COL5A2, COL6A2, COL6A3, COL9A3, COMP, COXFA4L3, CPA3, CPE, CPM, CPS1, CRACD, CRIP1, CSF2RB, CTHRC1, CTSE, CTSK, CTSV, CTTNBP2, CWH43, CXCL10, CXCL11, CXCL12, CXCL13, CXCL14, CXCL9, CXCR4, CYBB, CYBRD1, CYP1B1, CYP2B6, CYP39A1, CYP4F3, CYTIP, DACH1, DACT1, DAPK1, DCN, DDC, DDR2, DDX60, DEFA5, DEFA6, DES, DHRS11, DHRS9, DMBT1, DMD, DNAJC6, DOCK8, DPEP1, DPT, DPYD, DPYSL3, DSE, DUOX2, DUOXA2, DUSP4, E2F7, ECM2, EDN3, EDNRA, EDNRB, EFEMP1, EIF3B, EIF5A, ELAPOR1, ELAVL2, ELOVL7, ENPP2, ENPP3, ENPP5, EPB41L3, EPB41L4B, EPDR1, EPHA4, EPHB3, EPSTI1, EPYC, EREG, ERP27, ETV1, EVI2A, EVI2B, F3, FABP1, FABP4, FABP6, FAM110C, FAM169A, FAM3D, FAP, FARP1, FAS, FBLN1, FBN1, FCER1G, FCGBP, FCGR3B, FERMT2, FFAR4, FGFR2, FGFR3, FGGY, FGL2, FHL1, FIBIN, FLNA, FLRT2, FMO5, FN1, FNDC1, FOXA1, FOXA3, FOXQ1, FPR3, FREM2, FRMD3, FRMD5, FRMD6, FSCN1, FUT3, FYB1, GABRP, GALNT7, GAS1, GBP1, GBP4, GBP5, GCG, GCNT3, GDF15, GEM, GGH, GIMAP6, GIPC2, GLS, GLT8D2, GNB4, GNE, GNG4, GNLY, GPA33, GPALPP1, GPC6, GPNMB, GPR15LG, GPR160, GPX3, GREM1, GRM8, GSPT2, GUCY1A1, GUCY2C, GULP1, GXYLT2, GZMA, GZMB, HCLS1, HDGFL3, HENMT1, HEPACAM2, HGD, HHLA2, HIPK2, HLA-DMA, HLA-DMB, HLA-DPA1, HLA-DPB1, HLA-DRA, HMGA2, HMGCS2, HNRNPH1, HOPX, HOXA3, HOXC6, HPGD, HSD11B2, HSD17B2, HSPA2, HSPA4L, HSPA6, HTRA1, HUNK, HYCC1, ID1, ID4, IDO1, IFI16, IFI44, IFI44L, IFI6, IFIT1, IFIT2, IFIT3, IGF1, IGF2BP3, IGFBP5, IL17RD, IL1R2, IL1RN, INHBA, IQGAP2, ISG15, ISLR, ISX, ITGAM, ITGB2, ITGBL1, ITLN1, ITM2A, JCHAIN, KCNK1, KCNMA1, KCTD12, KICS2, KLF4, KLF9, KLHL5, KLK11, KRT20, KRT23, KRT80, KYNU, L1TD1, LAMA1, LAMP2, LAPTM5, LCK, LCN2, LCP2, LEFTY1, LGALS2, LHFPL6, LIMA1, LMOD1, LOX, LOXL1, LRATD1, LRIF1, LRRC19, LRRC2, LRRC31, LY6E, LY6G6D, LY75, LY96, LYPD8, LYZ, MAB21L2, MACC1, MAF, MAFB, MALL, MAOA, MAP1B, MAP3K20, MAP7D2, MATN2, MDFIC, MEIS2, MELTF, MEP1A, MFAP3L, MFAP5, MGP, MICB, MITF, MLPH, MMP11, MMP12, MMP2, MMP28, MNDA, MOCOS, MPEG1, MS4A12, MS4A4A, MS4A6A, MS4A7, MSRB3, MSX2, MT1E, MT1F, MT1G, MT1H, MT1M, MT1X, MT2A, MUC1, MUC12, MUC13, MUC2, MUC20, MUC4, MUC5AC, MUC5B, MXRA5, MYEF2, MYH11, MYL9, MYLK, MYRIP, NAT2, NCF2, NEBL, NEDD4L, NEXN, NFIB, NIBAN1, NNMT, NOX1, NOX4, NR1D2, NR1I2, NR3C1, NR3C2, NR5A2, NRP1, NRXN3, NTM, NXPE1, NXPE4, OAS2, OLFM4, OLFML2B, OTULINL, OXGR1, P2RY14, PAH, PAPPA, PAQR5, PARM1, PBK, PBLD, PCCA, PCDH7, PCK1, PCSK1, PDE9A, PDGFA, PDGFC, PDZK1IP1, PDZRN3, PFKFB2, PHACTR3, PHLDB2, PID1, PIGR, PITX2, PIWIL1, PKIB, PLA1A, PLA2G12B, PLA2G2A, PLA2G4A, PLA2G7, PLAAT4, PLAC8, PLAGL1, PLCB1, PLCB4, PLEKHB1, PLK2, PLN, PLPP4, PLXNC1, PM20D2, PMAIP1, PMEPA1, PMP22, PNMA2, POSTN, POU2AF1, POU2AF3, PPP1R14C, PPP1R14D, PPP2R2C, PRAP1, PRKACB, PRKAR2B, PRLR, PROX1, PRR15, PRRX1, PRSS23, PRUNE2, PSAT1, PSMB9, PTCH1, PTGER4, PTGIS, PTPRC, PTPRD, PTPRO, PYY, QKI, QPCT, QPRT, RAB27B, RAB31, RARRES1, RASEF, RASSF8, RBM6, RBMS1, RBP1, RDX, REEP1, REG1A, REG1B, REG3A, REG4, RETNLB, RETREG1, RGS1, RGS2, RHBDL2, RNF125, RNF186, RNF43, RORA, RPL22L1, RSAD2, RUBCNL, RUNX2, S100A8, SAMD12, SAMD9, SAMD9L, SAMSN1, SATB2, SBSPON, SCARA5, SCGB2A1, SCIN, SCRN1, SDC2, SDR16C5, SELENBP1, SELENOP, SEMA6A, SEMA6D, SEMG1, SERPINA1, SERPINB5, SERPINE1, SERPINE2, SERPINF1, SERPING1, SESN1, SFRP1, SFRP2, SFRP4, SGK2, SGPP2, SHISA2, SI, SLAIN1, SLAMF7, SLAMF8, SLC16A9, SLC19A3, SLC1A1, SLC22A3, SLC26A2, SLC26A3, SLC28A3, SLC2A3, SLC39A8, SLC3A1, SLC44A4, SLC4A4, SLC60A1, SLC7A11, SLITRK6, SMAD9, SMARCA1, SMIM31, SNAI2, SOCS3, SORBS1, SOWAHA, SPAG1, SPARC, SPARCL1, SPIN3, SPINK1, SPINK4, SPINK5, SPOCK1, SPON1, SPP1, SRGN, SRI, SRPX, SRPX2, SRSF6, SSPN, SSTR1, ST6GAL1, ST6GALNAC1, STAT1, STC1, STON1, STS, STX19, STYK1, SULF1, SYNM, SYNPO2, TAGAP, TAGLN, TBC1D9, TBX3, TC2N, TCEA3, TCFL5, TCN1, TENT5C, TFAP2A, TFF1, TFF2, TFF3, TGFB1I1, THBS1, THBS2, TIMP2, TIMP3, TLCD4, TLR8, TMEM144, TMEM150C, TMEM37, TMEM45A, TMEM47, TMPRSS2, TMPRSS3, TMT1A, TNC, TNFAIP6, TNFRSF11A, TNFRSF17, TNFSF13B, TNFSF9, TNMD, TNS1, TOB1, TOX, TOX3, TPM2, TPSAB1, TPSB2, TREM1, TRIM22, TRPA1, TRPM6, TSPAN1, TSPAN12, TSPAN2, TSPAN7, TWIST1, TYMS, TYROBP, UBE2E2, UGT2A3, UGT2B15, UGT2B17, VAV3, VCAM1, VCAN, VGLL3, VNN1, VSIG2, WASF3, WFDC2, WIF1, WWTR1, XAF1, XDH, ZBTB10, ZCCHC24, ZEB1, ZEB2, ZFP36L2, ZG16, ZG16B, ZIC2, ZNF165, ZNF518B, ZNF704, ZNRF3
Column: ncomms15657-s5.xlsx-Sadanandam_et_al-Unnamed_2
Caption: Supplementary Data 4Sadanandam et al. signature

Genes (751): A1CF, ABAT, ABCA8, ABCB1, ABI3BP, ACE2, ACSL6, ACTG2, ADAM12, ADAMDEC1, ADAMTS1, ADAMTS2, ADGRG6, ADH1B, ADRB1, ADTRP, AEBP1, AGR2, AGR3, AHCYL2, AHNAK2, AIM2, AKAP12, AKR1B10, ALOX5, ALOX5AP, AMIGO2, ANK2, ANKRD10, ANKRD37, ANKRD40CL, ANO1, ANOS1, ANTXR1, ANXA1, ANXA10, ANXA13, AOC1, AOC3, AP1S3, APCDD1, APOBEC1, APOBEC3G, APOC1, APOD, APOE, APOL6, APOLD1, AQP3, AQP8, AREG, ARL14, ARL4C, ARSL, ASB9, ASCL2, ASPN, ATP10B, ATP8A1, AXIN2, AZGP1, B3GNT7, BAG2, BASP1, BCAS1, BCAT1, BCL11A, BCL2A1, BCL2L15, BEX4, BGN, BHLHE41, BIRC3, BLNK, BST2, BTN3A3, C11orf96, C1QA, C1QB, C1QC, C1S, C2CD4A, C3, C5AR1, C9orf152, CA1, CA12, CA2, CA4, CA9, CAB39L, CACNA1D, CADPS, CALB1, CALD1, CALHM6, CARMIL1, CASP1, CAV2, CBFA2T2, CBX5, CCDC80, CCL18, CCL2, CCL24, CCL28, CCL4, CCL5, CCL8, CCN1, CCN2, CCN6, CD109, CD14, CD163, CD177, CD36, CD52, CD53, CD55, CD69, CD74, CDC6, CDCA7, CDH11, CDH17, CDHR1, CDHR5, CDK6, CDKN2B, CEACAM1, CEACAM5, CEACAM6, CEACAM7, CEL, CEMIP, CERS6, CES1, CFD, CFH, CFL2, CFTR, CHI3L1, CHN2, CHP2, CHRDL1, CIBAR1, CLCA1, CLCA4, CLDN1, CLDN18, CLDN23, CLDN3, CLDN8, CLEC2B, CLEC7A, CLIP4, CLRN3, CMBL, CMPK2, CNN1, CNTN3, COL10A1, COL11A1, COL12A1, COL14A1, COL15A1, COL1A1, COL1A2, COL3A1, COL5A1, COL5A2, COL6A2, COL6A3, COL9A3, COXFA4L3, CPA3, CPE, CPM, CPS1, CRACD, CRIP1, CSF2RB, CTHRC1, CTSE, CTSK, CTSV, CTTNBP2, CWH43, CXCL10, CXCL11, CXCL12, CXCL13, CXCL14, CXCL9, CXCR4, CYBB, CYBRD1, CYP1B1, CYP2B6, CYP39A1, CYP4F3, CYTIP, DACH1, DACT1, DAPK1, DCN, DDC, DDR2, DDX60, DEFA5, DEFA6, DES, DHRS11, DHRS9, DMBT1, DMD, DNAJC6, DOCK8, DPEP1, DPT, DPYD, DPYSL3, DSE, DUOX2, DUOXA2, DUSP4, E2F7, ECM2, EDN3, EDNRA, EDNRB, EFEMP1, EIF3B, EIF5A, ELAPOR1, ELAVL2, ELOVL7, ENPP2, ENPP3, ENPP5, EPB41L3, EPB41L4B, EPDR1, EPHA4, EPHB3, EPSTI1, EPYC, EREG, ERP27, ETV1, EVI2A, EVI2B, F3, FABP1, FABP4, FABP6, FAM110C, FAM169A, FAM3D, FAP, FARP1, FAS, FBLN1, FBN1, FCER1G, FCGBP, FCGR3B, FERMT2, FFAR4, FGFR2, FGFR3, FGGY, FGL2, FHL1, FIBIN, FLNA, FLRT2, FMO5, FN1, FNDC1, FOXA1, FOXA3, FOXQ1, FPR3, FREM2, FRMD3, FRMD5, FRMD6, FSCN1, FUT3, FYB1, GABRP, GALNT7, GAS1, GBP1, GBP4, GBP5, GCG, GCNT3, GDF15, GEM, GGH, GIMAP6, GIPC2, GLS, GLT8D2, GNB4, GNE, GNG4, GNLY, GPA33, GPALPP1, GPC6, GPNMB, GPR15LG, GPR160, GPX3, GREM1, GRM8, GSPT2, GUCY1A1, GUCY2C, GULP1, GXYLT2, GZMA, GZMB, HCLS1, HDGFL3, HENMT1, HEPACAM2, HGD, HHLA2, HIPK2, HLA-DMA, HLA-DMB, HLA-DPA1, HLA-DPB1, HLA-DRA, HMGA2, HMGCS2, HNRNPH1, HOPX, HOXC6, HPGD, HSD11B2, HSD17B2, HSPA2, HSPA4L, HSPA6, HTRA1, HYCC1, ID1, ID4, IDO1, IFI16, IFI44, IFI44L, IFI6, IFIT1, IFIT2, IFIT3, IGF1, IGF2BP3, IGFBP5, IL17RD, IL1R2, IL1RN, INHBA, IQGAP2, ISG15, ISLR, ISX, ITGAM, ITGB2, ITGBL1, ITLN1, ITM2A, JCHAIN, KCNK1, KCNMA1, KCTD12, KICS2, KLF4, KLF9, KLHL5, KLK11, KRT20, KRT23, KRT80, KYNU, L1TD1, LAMA1, LAMP2, LAPTM5, LCK, LCN2, LCP2, LEFTY1, LGALS2, LHFPL6, LIMA1, LMOD1, LOX, LOXL1, LRATD1, LRIF1, LRRC19, LRRC2, LRRC31, LY6E, LY75, LY96, LYPD8, LYZ, MAB21L2, MACC1, MAF, MAFB, MALL, MAOA, MAP1B, MAP3K20, MAP7D2, MATN2, MDFIC, MEIS2, MELTF, MEP1A, MFAP3L, MFAP5, MGP, MICB, MITF, MLPH, MMP11, MMP12, MMP2, MMP28, MNDA, MOCOS, MPEG1, MS4A12, MS4A4A, MS4A6A, MS4A7, MSRB3, MSX2, MT1E, MT1F, MT1G, MT1M, MT1X, MT2A, MUC1, MUC12, MUC13, MUC2, MUC20, MUC4, MUC5AC, MUC5B, MXRA5, MYEF2, MYH11, MYL9, MYLK, MYRIP, NAT2, NCF2, NEBL, NEDD4L, NEXN, NFIB, NIBAN1, NNMT, NOX1, NOX4, NR1D2, NR1I2, NR3C1, NR3C2, NR5A2, NRP1, NRXN3, NTM, NXPE1, NXPE4, OAS2, OLFM4, OLFML2B, OTULINL, P2RY14, PAH, PAPPA, PAQR5, PARM1, PBK, PBLD, PCCA, PCDH7, PCK1, PCSK1, PDE9A, PDGFA, PDGFC, PDZK1IP1, PDZRN3, PFKFB2, PHACTR3, PHLDB2, PID1, PIGR, PITX2, PIWIL1, PKIB, PLA1A, PLA2G12B, PLA2G2A, PLA2G4A, PLA2G7, PLAAT4, PLAC8, PLAGL1, PLCB1, PLCB4, PLEKHB1, PLK2, PLN, PLPP4, PLXNC1, PM20D2, PMAIP1, PMEPA1, PMP22, PNMA2, POSTN, POU2AF1, POU2AF3, PPP1R14C, PPP1R14D, PPP2R2C, PRAP1, PRKACB, PRKAR2B, PRLR, PROX1, PRR15, PRRX1, PRSS23, PRUNE2, PSAT1, PSMB9, PTCH1, PTGER4, PTGIS, PTPRC, PTPRD, PTPRO, PYY, QKI, QPCT, QPRT, RAB27B, RAB31, RARRES1, RASEF, RASSF8, RBM6, RBMS1, RBP1, RDX, REEP1, REG1A, REG1B, REG3A, REG4, RETNLB, RETREG1, RGS1, RGS2, RHBDL2, RNF125, RNF186, RNF43, RORA, RPL22L1, RSAD2, RUBCNL, RUNX2, SAMD12, SAMD9, SAMD9L, SAMSN1, SATB2, SBSPON, SCARA5, SCGB2A1, SCIN, SCRN1, SDC2, SDR16C5, SELENBP1, SELENOP, SEMA6A, SEMA6D, SEMG1, SERPINA1, SERPINB5, SERPINE1, SERPINE2, SERPINF1, SERPING1, SESN1, SFRP1, SFRP2, SFRP4, SGK2, SGPP2, SHISA2, SI, SLAIN1, SLAMF7, SLAMF8, SLC16A9, SLC19A3, SLC1A1, SLC22A3, SLC26A2, SLC26A3, SLC28A3, SLC2A3, SLC39A8, SLC44A4, SLC4A4, SLC60A1, SLC7A11, SLITRK6, SMARCA1, SMIM31, SNAI2, SOCS3, SORBS1, SOWAHA, SPAG1, SPARC, SPARCL1, SPIN3, SPINK1, SPINK4, SPINK5, SPOCK1, SPON1, SPP1, SRGN, SRI, SRPX, SRPX2, SRSF6, SSPN, SSTR1, ST6GAL1, ST6GALNAC1, STAT1, STC1, STON1, STS, STX19, STYK1, SULF1, SYNM, SYNPO2, TAGAP, TAGLN, TBC1D9, TBX3, TC2N, TCEA3, TCFL5, TCN1, TENT5C, TFAP2A, TFF2, TFF3, TGFB1I1, THBS1, THBS2, TIMP2, TIMP3, TLCD4, TLR8, TMEM144, TMEM150C, TMEM37, TMEM45A, TMEM47, TMPRSS2, TMPRSS3, TMT1A, TNC, TNFAIP6, TNFRSF11A, TNFRSF17, TNFSF13B, TNMD, TNS1, TOB1, TOX, TOX3, TPM2, TPSAB1, TPSB2, TREM1, TRIM22, TRPA1, TRPM6, TSPAN1, TSPAN12, TSPAN2, TSPAN7, TWIST1, TYMS, TYROBP, UBE2E2, UGT2A3, UGT2B15, UGT2B17, VAV3, VCAM1, VCAN, VGLL3, VNN1, VSIG2, WASF3, WFDC2, WIF1, WWTR1, XAF1, XDH, ZBTB10, ZCCHC24, ZEB1, ZEB2, ZFP36L2, ZG16, ZG16B, ZIC2, ZNF165, ZNF518B, ZNF704, ZNRF3
Column: ncomms15657-s5.xlsx-Sadanandam_et_al-Unnamed_4
Caption: Supplementary Data 4Sadanandam et al. signature

Paper: PMC5460026 (part 1 of 2)
